Paper: PMC5908971
Gene lists read by software from the paper's tables and supplementary files (Rummagene). Names were converted to human gene symbols, whatever the organism studied; row order is not kept.

Column: 41598_2018_Article_23236.nxml--Gene_Symbol
Caption: known oral cancer genes’ are given. The correct Table 3 appears below as Table **2**  The candidate oral cancer genesHSP90AA1CUL3ESR1HSPA8CTNNB1SRCSMAD3PARK2RELAAKT1ARRB1TRAF2CSNK2A1TERF1PRKDCHTTSIRT1PPP2R1AHDAC5MCM7ITGA4MAPK14CALM3CALM2CALM1NOTCH1PPP2CAFLNARAF1HDAC3IQGAP1PTK2SOX2RPS6KA1PRKCDJAK2CDC42SPTAN1ITGB1
Genes (39): SMAD3, HDAC3, ITGA4, CUL3, CDC42, RPS6KA1, MAPK14, CSNK2A1, SOX2, SIRT1, JAK2, IQGAP1, PPP2R1A, RELA, SRC, HTT, HSP90AA1, ITGB1, PRKN, TERF1, PPP2CA, ESR1, SPTAN1, NOTCH1, ARRB1, TRAF2, RAF1, CALM2, CALM1, MCM7, AKT1, HSPA8, FLNA, HDAC5, PTK2, PRKCD, PRKDC, CTNNB1, CALM3
